Paper: PMC10083333
Source: Rummagene, which extracts columns of genes from supplementary tables. Genes are given as human symbols even where the study used another organism, and not in the table's order.

Column: Table1.docx-0-Gene; Table2.XLSX-s3-SupplementaryTable_3_11_differential_genes_related_to_cGAS_pathway_and_immune_pathway_between_breast_cancer_tissues_and_normal_tissues
Caption: Click here for additional data file
Genes (11): CCL5 EIF2AK2 HSPA8 IFNG IL18 IL33 JUN NFKBIE POLR2K PRKDC PYCARD

Column: Table2.XLSX-s2-SupplementaryTable_2_Prognostic_analysis_of_35_genes_with_a_univariate_Cox_regression_model
Caption: Click here for additional data file
Genes (35): ADAR AIM2 CASP10 CCL4 CCL4L2 CCL5 CXCL10 EIF2AK2 FCGR2A HSPA1A HSPA1B HSPA4 HSPA8 IFIH1 IFNG IKBKE IL18 IL1B IL33 IL6 ISG15 JUN LTA MAPK10 NFKBIE OAS1 POLR2K POLR3K PRKDC PYCARD RIPK3 RNASET2 RNF125 TNF TNFRSF1B
